Gene lists read by software from the paper's tables and supplementary files (Rummagene). Names were converted to human gene symbols, whatever the organism studied; row order is not kept.

Genes (25): GAPDH HTT UBE2S PSMD1 NOTCH1 TCEAL8 RPL23 DHX9 IQSEC2 EIF2AK4 PITX1 SLC29A1 TP53 USP22 IL4 RPS3 HAT1 PSMD4 P4HA2 USP9X SLC25A1 ELAVL1 DDX39B YY1 PLAU
Column: 41467_2019_10432_MOESM6_ESM.xlsx-Overlap_PAR-CLIP_publ_targets-Gene_Identifier
Caption: main ribonucleoprotein particle (RNP) at the expected size of ~116 kDa corresponding to the FH-DHX**3**  Supplementary Data 3

Paper: PMC6547686
